Paper: PMC7262964
Gene lists read by software from the paper's tables and supplementary files (Rummagene). Names were converted to human gene symbols, whatever the organism studied; row order is not kept.

Column: Table_4.DOCX-0-Gene
Caption: did not find any variants more credible than the DST variants (Supplementary Figure 2, **Supplementary Tables 3**)  Click here for additional data file
Genes (25): ANKLE1 ANKRD1 ARAP2 BAIAP2L1 CELSR2 COL6A6 DCHS1 DNAH3 DSPP DST FCGBP KDM6B KIF24 MUC19 MUC21 PABPC3 PER3 PRIM2 SCAF11 SVEP1 TBC1D1 TTN VPS13C XIRP2 ZFHX2

Column: Table_1.DOC-0-Gene_Locus
Caption: are classified into eight groups based on inheritance, clinical features, and the involved genes (**Supplementary Table 1**)  Click here for additional data file
Genes (18): ATL1 ATL3 CCT5 DNMT1 DST ELP1 KIF1A NGF NTRK1 PRDM12 RETREG1 SCN11A SCN9A SPTLC1 SPTLC2 TECPR2 WNK1 ZFHX2

Column: Table_5.DOCX-0-Gene
Caption: The c.330**4**  Click here for additional data file
Genes (17): ANKRD1 CASKIN1 DDX53 DMD DPP4 F8 GAB3 HAUS7 NBPF9 PA2G4 PASD1 PPM1E SACK1G SIRPB1 TBL1X TTLL3 ZFYVE19
